Paper: PMC12890263
Source: Rummagene, which extracts columns of genes from supplementary tables. Genes are given as human symbols even where the study used another organism, and not in the table's order.

Column: sxd-2026-0020-01-6-550371.nxml-Table_1-Gene
Genes (10): WT1 AMHR2 AR LHCGR NR5A1 DHH SRD5A2 POR GATA4 HSD17B3

Column: sxd-2026-0020-01-6-550371.nxml-Table_2-Gene
Genes (5): WNT4 BNC2 GATA4 ZFPM2 MAP3K1

Column: Supplementary_material-Suppl.1-s1.docx-0-Gene
Genes (14): WT1 ZFPM2 DHH LHCGR GATA4 HSD17B3 WNT4 AR NR5A1 BNC2 AMHR2 POR MAP3K1 SRD5A2
